Paper: PMC7576512
Gene lists read by software from the paper's tables and supplementary files (Rummagene). Names were converted to human gene symbols, whatever the organism studied; row order is not kept.

Column: mmc1.xlsx-Table_S1-Table_S1_The_hazard_ratio_HR_and_P_value_of_160_immune-related_risk_genes_in_TCGA_and_ACRG; mmc1.xlsx-Table_S1-Unnamed_6
Caption: Table S1: The hazard ratio (HR) and P-value of 160 immune-related risk genes in TCGA and ACRG.Table S2: Comparison of density levels of immune cells estimated by TIMER between IM-H and IM-L.Table S3. Comparison of different leukocyte cell subset infiltrates levels estimated by CIBERSORT between IM-H and IM-L.Table S4. Comparison of gene expression levels in MEturquoise module between IM-H and IM-L
Genes (160): PDE4B VAT1 LPL BASP1 NXN PTGS2 MASTL THBD COL4A1 MYH10 ZEB2 CCR3 CXCR4 PLAT PHRF1 DRC2 GPR34 ADAM23 AXL KLF10 CYRIA RBMS3 WIPF1 GRP MSC IGF1 FLOT1 EZH2 TPP1 C11orf96 CD300LB RGS1 GPNMB NGFR FLT1 CCDC88A SDC2 ETS1 EGR1 TGFB1 RAB38 MMD GPX3 RDX SOX5 LRP1 SETD7 SIGLEC6 DAB2 ARHGAP10 CSRP2 FOXN3 AKT3 TAL1 LILRA2 TM6SF1 ADCYAP1 TIMP1 SLC18A2 MCEMP1 MS4A2 F8 CCL21 NOTCH3 LY96 PLCG2 CD69 TEK VCAM1 GABARAPL1 CDH2 BRIP1 TLR7 ITGB4 ANXA5 IL3RA IL33R PLXNC1 IL6 GNAI1 DPEP2 SCG2 ADORA3 FCGR2A OSBPL1A EMP3 ARG1 INHBA GLS2 SLC24A3 TIMD4 SFRP1 CALD1 PSAP ADGRE5 TNFAIP2 KLF5 UPP1 MYL6B GEM FYN TIE1 C1orf54 FN1 RNASE3 RAB23 PDGFRL RNASE2 SELL IL1R1 CD200 F2R CCL14 FNDC3B PECAM1 TGFB2 TSPAN4 GPR183 CLEC1A FSTL1 ADAMTS3 ST8SIA4 CSF1R CNR1 RRAGD PRNP P2RY14 CLIC2 DLC1 KIT RNASE1 FGF2 ENG NRP2 EFNA5 CHN1 FST SELP MS4A4A TREML4 MAGED1 FCN1 TTYH2 IL34 PDPN MAPK4 CD34 MS4A7 DUSP14 FGF7 CPA3 RCAN2 SELE STAB1 LILRB3 MS4A3 GADD45B KDR HRH2 CD151

Column: mmc1.xlsx-Table_S4-Unnamed_1
Genes (1975): BTNL9 FZD10 AOX1 OBSCN IGSF9 ZNF883 DNAH12 L3MBTL4 GRIN1 CPT1C ACTA1 CCL23 SFN APCDD1L ADSS1 PCDHGB5 AQP4 RAB3B NECAB1 SORCS1 CPA3 NTM ABCA8 PCDHGB1 SEC14L5 CDON PAX4 CHRDL1 PAQR5 GARIN5B NTNG1 MGST1 GALNTL6 IL31RA NKAIN4 P3H2 HMX2 KLF17 ASPA DNAH5 ODAM CNKSR2 NKAIN3 LEFTY2 KLHL38 EYA4 CABP1 TPD52L1 APLP1 CHRNA4 ZNF229 STXBP6 PRDM8 MGP FGF13 MPP7 SCN3B IL17RD NRTN EPN3 SLC4A8 PLEKHG4B TUBB2B ZNF606 TRARG1 PDK4 KIF5A H1-4 SERPINA5 PCSK9 ELAVL4 PCDHGA4 ABCA9 FRMPD1 PPAN-P2RY11 SCN2A FAM13C CYP2C8 LMO1 NTF3 GUCY1A1 FGF5 MST1 EFHC2 NIPAL4 PID1 STX19 FHL1 GPRASP1 CYBRD1 TMTC1 VEGFD ADAM33 SYT5 PCDHA5 RAB3C DPY19L2 ABCC9 GNAZ CTSV GAMT EFNA3 CATSPER1 KHDC1 HACD1 C1QTNF3 LMO3 PDZD4 LAMC2 DDX43 GNAO1 CH25H SCUBE2 MARK1 MOXD1 HRCT1 JPH2 TERT AK8 RHBDL3 TPPP BICC1 NPAS3 CARTPT CYP2E1 GALNT17 FGF10 RASSF8 BEND5 NKX2-5 ZNF423 TAFA5 GFRA3 CRABP2 RGMA TDRD1 FRZB ARHGDIG FCER1A CCNE1 SCUBE3 RBM20 KLHL14 NPR3 PDE8B ISLR CACNA1A MRGPRF CPA1 LRRC10B NRN1 MUSTN1 STEAP4 MAPK10 MACROD2 TRIM15 CEP126 SCGN PCDHA8 CYP21A2 IGFBP2 CPNE4 SGCA H3C8 POPDC3 EPHB3 MEGF10 STON1-GTF2A1L ANKS1B ZNF385D SLC5A7 PLAAT1 RIMS3 ZNF541 ART3 SAA2 STOX2 PCDH20 NYAP2 JAKMIP2 CAP2 NKX3-1 EGF SOX15 PPFIA2 TSPAN10 BEX3 ZNF257 LYVE1 PTN NAP1L3 C1QTNF4 LEP KCNK3 ZMAT1 CHD5 GSTT2 MMP17 P2RY14 ARSI SLC6A3 KCNQ3 SEZ6 TRIM40 ALPK3 SCUBE1 FAM181B TENM4 CPED1 HLF FABP3 CST1 STRA6 CHAD ABCA3 MATN3 USP2 NTRK2 OR7D2 EPCIP SNCG BNC2 AQP1 COL22A1 MACROH2A2 RIMBP2 SCN9A PIPOX LARP6 PCDHA13 PLA1A TSHZ2 SORCS2 CLMB FBXO16 PPP1R12B SMOC2 AGTR1 CADM3 TMEM8B ATOH8 ZNF676 P2RX2 BRINP1 NKAIN1 NLGN1 PCDHA3 CTNNA3 KIT GRM8 IL22RA1 RRAD CALCA CLPS LRRN2 CCN5 NIBAN1 SLC25A27 KNDC1 SCN2B SCN8A EDA PCDHB11 FRMD5 TMOD1 FOXA1 FOXD3 ASB5 AP3B2 SDR42E1 TG MSX2 PCDHA10 NBEA NNAT CASQ2 SYP TPO PLAAT5 ERP27 MYB PCDHB8 KIAA1549L CSMD2 GREM1 ALDH1L1 ARL9 INA ADRB2 ARX HP PTCHD1 SPON1 KCNMA1 GRIA1 PCP4L1 TRIM36 COL14A1 C5 THBS4 ZFPM2 FLNA IP6K3 ASCL1 TMEM59L PRKAA2 RTN4RL1 CAVIN2 MYOM1 GLRB ATP2B2 GFPT2 KCNJ12 NAV3 LONRF2 NCS1 PRDM6 UNC45B C14orf132 CDK5R2 FMO1 INHBB KLHL30 ZSCAN23 EN1 SOX2 KL PRSS21 CLU IGSF21 CTHRC1 SULT1C4 MT1F PIWIL1 ACSS3 AOC3 TAC3 TENM3 PHYHIP GREM2 KHDRBS3 GALNT13 DPT RET CCDC169 DSCAML1 C16orf89 LGI2 ELOVL4 TRIM58 CGNL1 CCL11 PIANP SLC16A7 PDZRN3 GALNT15 NOVA1 ATP1B2 ADRA2C COL10A1 TRMT9B FAXC RND2 EPHA3 SFRP4 CCN6 ISM1 CLIP3 ECRG4 VIT NXPE2 ZSCAN18 CORIN PLN SLC25A21 UBXN10 ZNF682 PCDHGB6 SETBP1 ZNF813 NPTX1 MS4A2 SMPX FGF2 CAPS MAPK8IP2 BEGAIN CIDEA MELTF PCDH11X CACNA1B CES3 DNER PTPRZ1 LYNX1 ARHGEF26 ZCCHC12 MAPK4 PRPH PAGE1 AS3MT AK4 PRRX1 NUDT10 DUSP26 NHSL2 DEMA1 PKHD1L1 KRT81 FGF9 CELA3A DDIT4L TWIST1 ERICH3 RGN ODAD2 CD109 HGF ACTN2 SLC38A11 DOK5 PENK IRS2 TRPM6 ADRA1B ITGA7 MYOCD PYY CHRM1 CTNND2 IGF1 ALPK2 SIGLEC6 DNAI7 ST6GAL2 CYP19A1 HOMER2 MT1H RBM24 TMEM255A FAIM2 TEX19 TSPYL5 NCAM1 TMPRSS4 DLG2 ADAMTS18 LRRN1 GPR27 LGR6 HTR3A SPARCL1 LBP ZNF578 PNMA2 KLHL13 WNT6 SOX11 PDE1A SCN3A RASL11B ADAMTS15 SFRP2 CPVL CERS1 XKR9 CRB2 SYT4 SEMA3A AMER3 LCN2 HYDIN CYP1A1 SLC1A7 DPYSL4 GXYLT2 TAAR1 GRIP1 TMEM35A PLA2G5 ADRB3 ASAH2B MAP2 GPRC5A SLC2A4 PPP1R1A CCDC80 CYP11A1 MEOX2 PI16 ACP3 HMCN1 ADGRG6 CCNO TPM2 CNGA3 ARHGEF4 DKK1 DMGDH ARHGAP20 PNMA6A ZNF418 WNT2B CLMP ELN OOEP KCNMB1 STMN3 ABCA6 SLC18A2 SOX6 NKX2-3 ADIPOQ CASQ1 PCDHB2 CDKL2 ITIH4 PDE3A GLP1R ZNF667 CPXM1 SFRP5 CCDC8 SLC17A9 CHRM3 PTPRN2 CCDC141 CRYAB FILIP1 OBSL1 DMBX1 WIPF3 TMEM139 RADX NKX3-2 MFAP2 HAPLN1 SEMA3E AR PRUNE2 AGT RGS4 HS6ST3 FREM1 SACK1F RXRG GAS1 SLITRK4 FAM163A ECEL1 GSTM2 SCG2 CFAP47 MMP12 RGS11 ADGRF1 MT1A PCDHB16 ATP1A3 SOX5 ARNT2 SRMS TSPOAP1 PCDHA4 ANOS1 ADGRA1 C1GALT1C1L SRPX TAC1 KCNH8 CRACR2A CACNA1H C1QL3 EPDR1 EPS8L1 PTPRN ENTREP2 DPEP3 PCDHGA10 NEUROD2 TSPAN2 KCNB1 METTL24 AKAP12 PDLIM3 ABCB4 SMYD1 SERPINE1 NODAL CCDC136 COLEC12 FXYD2 TPSAB1 HAS1 FAP CCL26 TCEA3 ACSL6 DYNC1I1 GRIK2 TRIM72 NOG STAC ZNF280B XKR7 SLC18A1 FGFR2 IRX6 CCDC190 PCDHGA3 SV2B ASIC1 CFD CCDC60 FKBP10 ZNF365 NXPH3 SORBS1 RNF43 HTR2B SLC24A5 ERBB4 SCN4B DNALI1 FOXP2 CUX2 CDH23 IGSF1 NPIPA1 SHISA3 ASB2 RBBP8NL ART4 TRIM17 TMEM132C F12 KRT1 MEGF11 ZNF662 NEGR1 ADARB2 COL1A1 DRD2 MASP1 AK5 SYNPO2 FAM153A CXCL3 MAGEL2 CDKN1C MMP16 NTS BMP3 EMX2 KCTD8 GREB1 PRKAR2B CHST8 CACNA1I SP6 SNORC INSL4 PRSS3 STMN2 HOXC5 ADAMTS16 SLC22A17 AIF1L ACTA2 FMO2 ENTREP1 MLF1 C1QTNF7 FAM107A GSPT2 AQP7 OMD GABRE RBMS3 LCN10 KCTD14 XKR6 BEND6 ADAMTSL3 SLC16A9 NEXN PCDHA6 LDB3 THBS2 SHISA9 MLNR SDK1 PAIP2B PDE10A MROH7 CHRNB4 SYT1 POMC STK33 SDK2 ADGRG2 PCDHGB2 KCNQ5 ZNF681 ENPP3 ASPHD1 APOBEC3B CPE DRD1 VIP CCL21 ECHDC3 WT1 DAZL KCNH3 APCDD1 CFAP300 ADAMTS8 HIF3A SCRG1 SLC35F1 NCAM2 ZNF470 NOL4 PTGER1 CATSPERZ SCG3 CHI3L2 EFNB3 PDE1B ADGRD1 SPTLC3 KBTBD12 SNAP91 SLITRK5 EPHA7 TOX HAND2 FSTL5 SPOCK3 TRIM9 GPER1 POSTN GRIA4 RHOV RAB6D PLCXD3 TRIB3 HSPB7 MPP2 POTEF KIF1A MFAP3L SCN7A C4BPA NRG3 SLC17A7 CRABP1 CHRNA3 CAMK2A DSEL DTX1 CADM2 SNCA BOC SPESP1 KCNIP3 PYGM SEMA3D ATP1A2 KCND3 C6 PNMA8A GABBR2 RUNX1T1 UNC5C SALL2 PCDH10 RARRES1 PTGS2 KCNH2 OXGR1 SLN DDN TIMP4 RASGRF1 AKR1E2 LRRTM1 DNAJC6 PKNOX2 CLDN10 ELOVL2 BRSK2 TNXB NACA2 NRK ATCAY OLFM2 PPFIA4 MTMR8 DGKB ARK2C FN1 ZNF385B ADGRL3 DLK1 PDGFRL DNAJC12 ABO PLA2G1B FBLN2 FXYD3 CCND2 SMIM10L2A LGI3 MSRB3 IBSP ERBB2 CRISPLD1 AFF2 SST RTBDN IL17A KLHL32 CFB PACRG L1TD1 TIPE3 SLC9A3 HEPACAM PHYHD1 ADGRB1 RNF150 DLGAP1 HSPB6 JAKMIP3 RORB SOX30 DCLK1 PPIAL4C ADHFE1 OGN KLF15 RASGEF1C RGPD6 IL1R2 PHKA1 WDR17 FIGN NKAIN2 SLC14A1 KLHL4 ADD2 SRSF12 PPP2R2B RDM1 UCN3 H1-5 GALNT9 FXYD1 VGF PCDHB5 P2RX1 DGKG IFIT1 DMRT3 COL4A6 CHST9 RGS7BP ITGA11 ADH1B ACOT1 ZNHIT2 PCDHGA5 ANKRD65 ADGRB3 LMX1B SLIT3 PCDHAC2 PKD1L2 GRB7 SLC8A2 EPHA6 TXLNB RYR1 HSD11B1 ITIH5 PTPN5 PAPPA2 PDZRN4 ENPP6 MXRA8 ETNK2 ZNF300 NPY1R NRXN2 CXCL2 CD164L2 UNC80 PACSIN1 SMAD9 PPM1E GPBAR1 LAMA3 GNG4 FMN2 SACK1B ZNF43 ADCY1 FREM2 GLI1 CNR1 ARHGAP6 EPHA4 CDC26 MT1M EFNA5 PCDH9 PTGER3 EYA1 VANGL2 HMGN5 IRS4 ATAD3C SHISA6 DZIP1L SYN2 BPIFA1 NXPH4 TAFA4 PHYHIPL DNAJB5 NME5 MMP23B CORO2B SLC7A2 FAM184A NOS1 SLC10A4 MTCL3 KCNIP1 LRRN4CL PHACTR3 PLCB4 ADAMTSL1 NSUN7 PLIN5 SHOX2 CX3CR1 CACNB4 PRELP CPNE6 ARHGEF25 PDE6B DRC11 GNG7 GPR88 SLC7A14 ESM1 ZNF625 DLX5 UNC13A SLC6A2 HMX3 TLL1 RYR2 CDH10 FRRS1L CNTF GDF1 TSPAN7 ADAM23 TFPI2 MYT1 NRSN1 RNF212 LPAR3 EFEMP1 SLITRK3 EMX1 GLI3 DPP6 TCEAL2 PRG4 SAMD11 CACNB2 PCDH7 LUZP2 MYO3B SERPINA3 EDA2R PTCH2 SLC35F3 TNFAIP6 NYAP1 LHFPL4 ZNF595 KIAA0408 CNGB1 PARM1 FAXDC2 TAFA2 SCT PDE4C CCKAR DMRTA1 SYT9 TEKT4 USP9Y BHMT2 GPHRB MIOX ADAM22 C8A PSD RELN SNAP25 PRSS35 FGF7 GPC3 UCHL1 IGSF11 TACR1 SFRP1 SEZ6L KCNF1 KY SAA4 KCNMB4 ADGRB2 BSN NLGN4Y GABRB3 CHRD NALCN SYPL2 CCDC183 RSPO1 IL17C GRIA2 RIMS1 SYNGR4 FLNC SUGCT FAT3 ADAM12 BHLHE41 ST8SIA2 LIN7A ZNF334 LINGO3 NOXO1 IGSF10 TNNI3K NPTXR NEXMIF B3GNT4 MATN2 ST6GALNAC5 CKB MKX SYCE1 S100A1 TMEM200A CLGN SERP2 PRSS22 LIMS2 SERPINB7 ITGA8 KREMEN2 LGALS12 DNAH9 RAI2 UST KCNK2 PLP1 LSAMP LDOC1 ITIH3 NPY DNAAF3 CERS4 RIC3 ZNF528 GDF15 ZNF415 GAP43 MYOT RPRM ELAVL3 AKR1C1 CYP7B1 BMPR1B FOXH1 RPS6KA6 VXN MPV17L DMD PRICKLE2 AARD ARL4D BEX1 SMOC1 ITGBL1 SORBS2 CHRDL2 CFAP46 IGF2 HCN4 APOD CTXN1 ATRNL1 LAMA2 DDR2 ZNF665 TNNI3 SYCE1L SLC24A3 FAM149A ACTG2 VIPR2 DCLK2 GFRA2 CXCL12 CALY GNA14 LIX1 PANX2 PLPP4 PI15 SVEP1 PCBP3 NRG2 CTSG GABRG2 TMEM130 CARNS1 PCDHAC1 B4GALNT2 SCARA5 EGFL6 CTRB2 ELAPOR2 SLCO4C1 GRP IGFBPL1 LMOD3 IRX3 PCDHGA2 MAP9 DAB1 SLC1A2 MMRN1 DIO3 ASTN1 HECW1 GDF6 SCARA3 GABRB2 MAEL CXCL5 LRRC55 RBPMS2 CLEC2L FOSB BEAN1 BACH2 FBXO27 PITPNM3 NR2F1 MROH6 KCNQ4 MAGED4B MB NPY4R HPSE2 MYEF2 PLA2G3 B4GALNT1 SRPK3 SULT4A1 ALDH1A2 COXFA4L3 PTPRS SLCO4A1 SOD3 KIF26A COLEC11 CACNA1E CIART ABCG2 SULT1C3 DDO FAM131B SCTR TPSD1 AADAT ABCC8 ANKRD35 NPTX2 STXBP5L ZDHHC15 NEURL1 KCNQ1 MYL9 RBP1 DNAH7 BCL11A ANGPTL7 NTRK3 ZFR2 GHR ZBTB16 INMT INSYN1 SLC6A17 KCNA2 MAB21L1 TFR2 GSDMA FEV ABI3BP GRPR LEMD1 ABCA10 PCSK2 BCHE NPNT LPL PCDHA2 NGF CAPN6 RASL11A ANK2 FXYD6 TMEFF2 CEP15 SLC6A14 CNTFR ELFN2 WNT10B OSR1 COL19A1 PTGES FNDC5 DES SYNE1 GSTM3 MAPT ABHD12B GAD1 FGF12 GDF10 NFASC ENTPD3 VAT1L PREX2 LAIR2 NECTIN4 ALKAL1 STUM TMEM100 ERC2 CLIC6 CNN1 HTR2A SLCO1B3 ZNF577 CAMK2B KCND2 PRLHR EPHX4 POPDC1 CPZ HS3ST2 NELL1 CDO1 ZIC5 CATSPERB ZFHX4 SUSD4 MGAT5B C2CD4A OLFM1 SYNDIG1 ABCA12 TLCD4 HUNK PGBD5 IL20RA PLEKHN1 ASGR2 CNTN1 NUDT11 ANO1 POU5F1 MYOZ3 SESN3 MT1E C1QL1 BEST2 MMP7 TDRD9 COL4A5 LRRC2 PRTG PMP2 BRINP3 LVRN GRAPL ZNF347 DACH2 PDE7B CASP5 C19orf33 UTY NEFM BMX WNT5B RERGL GPM6A UBE2QL1 CYP4B1 UNC5D CHGA GSTM5 FOXA2 ZNF285 RASSF9 SLC16A2 ISL1 COL8A2 ADCYAP1 ISLR2 PLIN4 EVA1A EVC2 CELF4 CRTAC1 COL8A1 RBM11 TENT5B MORN5 PDE2A THSD4 ADAMTS17 PCDHB6 CCDC9B RUNDC3A CD36 COMP TAGLN INS-IGF2 HOXA7 TP73 ADRA1D OVOL1 PRKD1 CMYA5 EMILIN3 PRICKLE1 RBFOX3 F5 PWWP3B CNTN4 ANO5 CDHR1 RHEX KCNJ5 CELF3 NPSR1 RP1 CACNA2D2 SRRM3 RIMS4 RTL1 CDH26 CLSTN2 LANCL3 KCNA5 SHISA2 COL21A1 SULF1 CALB2 SLC18A3 VGLL3 EEF1A2 REEP1 SCG5 ZNF208 HDAC9 DAAM2 ZNF880 SYNM PRDM5 WNT16 TUB SCN4A PPP1R14A NEFH CKMT2 TWIST2 KCNA6 NBPF15 TMEM132B MFAP4 PKIA PTK6 GCG DKK2 KERA CBFA2T3 SLITRK2 NRXN1 LRGUK ZNG1E RASL10B CTTNBP2 SPTBN4 CALD1 HS6ST2 ROR2 PRSS1 SMO SLC27A6 BPI HPGDS SOX10 TNC LRRC17 SPAG16 KANK4 TNS4 DIRAS1 TNFRSF6B MYO16 KCNH6 ASPN GRIK3 SELP MYH11 PRIMA1 SPEG GASK1A RRM2 DPYSL5 WNT2 DHDH DPYSL3 CSPG5 WFDC1 THRB INSM1 CPXM2 COL9A2 PCDHA12 TNS1 CASTOR2 PNCK ASXL3 DLX4 F13A1 EBF3 CPB1 CFAP91 CLIC5 PCDH19 ZNF704 SYT14 ADAMTS2 ACOX2 SPATC1L LYPD1 NEURL3 CBLN1 SLFN13 DPP10 GLIS3 KRT19 RFX6 CELA3B CCL14 CHST6 PAK5 FOXC2 ZNF518B CRYBA2 KDM5D TNNT1 WFDC3 MEDAG FBLL1 PLPPR3 PRRX2 FAM43B CMA1 SFTPD RASGEF1A ADIRF HPDL PEG10 CYP1B1 VLDLR PTGFR SLIT2 ACTC1 THSD7B SYNPR RIMKLB MTUS2 SLC13A3 ADCY5 RERG PAK3 UGT8 JAM2 SNURF BEX2 MAMDC2 GLYATL2 ACKR1 CMKLR2 GPIHBP1 ZPLD1 PKDCC AMPH CSDC2 TNFSF11 SYT3 CHRNB2 CD207 CYP39A1 SMN1 SERTAD4 LRRC7 GNAL BHMT ENOX1 CNNM1 HOPX XG MT1G ZDBF2 ZNF536 TSLP CXXC4 SOX8 KIF19 NACAD QPCT IL1RN SGSM1 CACNG4 CCL20 FNDC1 PCDHA11 TPH1 MAPK8IP1 WSCD1 GRIK5 APLN DIPK1C AKAP6 PLIN1 ESYT3 RSPO3 NDP MYLK TMSB4Y SAA1 PTGIS PTH1R STK31 TSPAN32 PRND SNPH CNTNAP3 CD300LG POPDC2 LRFN5 LMOD1 CNTN2 CXCL1 LRFN2 DACT3 STK32A PTPRT POU2F3 NLGN4X ZDHHC11 C4A ZNF141 COL4A4 BEX5 GRID1 NMNAT2 ST18 GRIP2 SGCD PCDHA1 REEP2 LRG1 SPDYC CDH22 IRAG1 PYGL PEG3 LRRIQ1 TPSB2 THSD7A LRAT AREG MYEOV POLR2J2 CLDN11 CACNA2D3 TMEM132E SLC4A11 BMPER TBX18 SYNC PFN2 C3 ACTL8 ENAM CACNA1D PLA2R1 HPCAL4 ZNF311 ARC PYGO1 NDNF BAALC CGA ADRA2A DCX CDH19 PTHLH SLITRK6 SYT8 PTPN13 ANGPTL1 TMEM236 GABRP LGI1 XKR4 MAL TYRP1 HSPA1A FBLN1 FUZ PALM PCYT1B ITGA9 RAB9B GALNT14 CES1 MYOC PCDH8 ADRB1 SH3GL2 CFAP90 KCNQ2 TMEM63C CPNE7 PADI2 CACNA2D1 GPLD1 PDE1C SLC7A11 ZIC2 FLRT2 DNAH6 BHLHE22 TACR2 TMEM61 ABCB1 ESPNL PPP1R9A PTPN20 LRMDA HPD H2BC9 NGFR TRPM8 PAPLN GLDN RANBP17 AMY2B COL6A6 S100A14 GABRA5 ZNF793 PIRT SYT17 HES5 SHANK1 SYN3 SLC4A3 SVOP COL24A1 STON1 PPBP GSC TNFSF9 C3orf70 ST6GALNAC2 PLPPR4 MPDZ SLC60A1 IL33 GRIN2A PGR ZNF471 TRPC4 RTL3 ZNF256 SPOCK1 RYR3 NAP1L2 CBLN4 LOXL4 RIMS2 SIX2 LRRC15 SLAIN1 OSBPL6 ZNF695 CNTN3 FBXO17 EVC ANKRD29 GCSAML PCSK1 RASEF SUSD5 JHY CTF1 FST HOXA4 KCNT2 COL4A3 SHISAL1 CCDC144A SLC26A7 MMP28 NKX2-2 DHRS2 L1CAM WASF3 AVPR1A IGFN1 SOBP PODN PITX2 CFHR1 CRLF1 SLC38A4 RAMP1 CDH2 SPMIP6 LIFR APOBEC2 SELE SLPI GFRA1 EFR3B BARX1 CILP PCDHGA12 AMH FGF18 PLEKHH2 PCOLCE2 NR4A3 DOC2B CAND2 GPR17 TENM2 JPH3 LRRC26 HOXA2 SLC22A3 NEFL RADIL ADCY2 HS3ST5 PLXNB3 PLAC9 GRM4 RGS6 FABP7 FAM135B PRKG2 DTNA TTLL7 CTRB1 WSCD2 NSG2 FABP4 TMEM52 CACNA1C PDE9A C7 GALNT16 ANGPTL4 EBF2 EPHB1 SHC3 F2RL2 MED12L IGSF9B CILP2 CIMAP3 CHIC1 HEPACAM2 CCBE1 PTX3 MAB21L2 ILDR2 ZNF844 HDC RPS28 ABCB5 CHRM2 AHNAK2 ZNF772 GIP DOCK3 MFAP5 CHL1 PHKG1 TPSG1 ANKRD45 ZNF853 ITPKA CPLX2 SLCO5A1 GOLGA7B PPP1R3C DIRAS2 TNN ZNF835 SSC5D MMP11 PCP4 RIMKLA FLG RGS7 INHBA UNC5A FGF14 UNC13C SLC30A8 AVPR2 GLP2R GAL CPEB1 THNSL2 ZNF626 NTSR1 MAOB DRP2 COL11A1 NALF1 KIRREL3 CFAP221 SYNGR1 KCNG1 STYK1 CBX2 ARHGAP28 HCN2 PEDS1-UBE2V1 CYP27C1 RAB26 LRRC4C ZNF727 PCDHGB4 CCDC181 WNT9A ACSM5 PTPRD HRNR CADM1 XKRX SEMA6A RASD1 ADAMTS12 DYNC2H1 IQSEC3 PRRT4 KIF6 TBX15 TNFSF18 MTNR1A SERPINE2 SELENOP CP NRXN3 SBSPON TUBB4A CRYBG2 HSPB8 MUSK ZNF354C POTEM DISP3 RGS9 LY6H PPARGC1A MAGEE1 GPAT2 ITGB1BP2 MAP6 PLXNA4 MLN ZNF486 DPF1 MEOX1 FAM180A HHIP KIRREL2 ACADL CST2 TREML2 SHC4 DCHS2 DIRAS3 TAGLN3 CHODL COLGALT2 MIEN1 GALNT5 CHGB EPHB6 PCDHB3 TENM1 MYRIP NTN1 ST8SIA3 MLC1 CYS1 SNCAIP SYT13 SEMA6D EPYC AJAP1 PPP2R2C SLC16A11 FHOD3 TBX1 ZNF737 CECR2 KCNK9 MDGA1 GTF2A1L MN1 TFAP2A PGM5 RIIAD1 CACNA1G TMEM45B KCNA1 FOXQ1 CTNNA2 LARGE2 LAMP5 NEUROD1 TTC39A VSTM2L PTGER2 RSPO2 AVIL

Column: mmc1.xlsx-Table_S4-Unnamed_7
Genes (1939): ITGA9 PNMA2 STK32A LOXL4 MYOM1 LDOC1 CACNA1C SFRP4 MOXD1 NYAP2 MKX TENM4 LGI1 CD207 CNNM1 SOX30 RBM11 PITX2 FMO2 ACSM5 ZDBF2 C3orf70 TWIST1 KCNA2 CD300LG MAGEL2 IRS4 ADGRD1 PCDHB3 PCDHGA4 CXCL1 RBMS3 DACH2 DRP2 PADI2 CLGN L1CAM MAEL TNNI3K FGF7 TSHZ2 PRTG DIRAS3 CNN1 CSMD2 HAS1 SLC9A3 EFEMP1 KCNMA1 PLXNB3 PYGO1 ART4 PEG3 FOXA2 CRISPLD1 VIT RHOV CALD1 LGR6 GDF15 C1QTNF3 PDE1B IGFBPL1 ATP1A2 ZNF280B MYOC STAC MT1H EBF2 GALNT9 DPP6 FOXQ1 ILDR2 TRMT9B ACTG2 SLC8A2 SMOC1 HSPB7 ATAD3C MMP11 ACSL6 SNPH TPSB2 COL8A2 RUNDC3A CHRDL2 NLGN1 DYNC1I1 SCN9A SEC14L5 FAM181B NRXN1 TMEM100 TWIST2 FSTL5 CDH10 IGSF11 CCND2 KRT81 NIPAL4 ADGRL3 ARNT2 SLCO5A1 CRYBG2 FBXO16 NXPH3 ADRB3 LIX1 CHRNB4 INS-IGF2 PNMA8A CACNB4 LRRN1 KIF26A CPLX2 C16orf89 RAB6D SFRP2 DSEL EVC VEGFD WNT6 FOXP2 FABP4 PPIAL4C DNAJC6 SLC38A4 SLC13A3 DNAH12 ALDH1A2 PTX3 TAFA2 TSLP GFPT2 HOMER2 SAMD11 CYP7B1 CPED1 LIFR SPMIP6 ZNF311 AHNAK2 AVPR2 SNCAIP EPHA3 RIMS3 LEMD1 L1TD1 BPI ADAMTS12 PHACTR3 MST1 NPNT LPAR3 THBS2 CNR1 NPTX1 ARL4D CERS4 GSPT2 KCNH8 PRLHR MEOX1 CARTPT SCN3A ADAM22 ZNF793 FAP BEX2 CMA1 TRIM17 RASD1 KIF19 FLNC COL4A5 COL4A4 CALCA CEP15 FBXO27 TRIM40 PPP2R2C LAMP5 EPHB3 DCLK2 CLU VGF RANBP17 GPHRB HSPB6 PGBD5 MIOX NGF PNCK CELF3 GRP EPHB1 CIART ZNF415 GLDN ITGBL1 SEZ6L ZNF682 ZNF470 CCL11 PPFIA4 CYP1B1 GOLGA7B SYNGR1 SLC17A9 CCL21 CIDEA SYCE1 P2RY14 ASIC1 PRDM5 MYT1 FST NEFL ZNF141 FAM163A REEP2 SCG3 TNFSF18 SLITRK3 ELOVL2 NALCN GAS1 WFDC3 GRIP1 SHISA9 FOXH1 NNAT POPDC3 BRINP1 SFTPD NKAIN4 AVIL AR SLC30A8 SNORC NKAIN2 XKR6 PCDHB6 TAC1 PARM1 TNFAIP6 IGFBP2 NME5 C6 CXCL3 ZNF528 PCDH9 HCN2 ZNF257 ELAVL4 MMP12 ART3 MROH6 XKR7 PRRX1 SACK1B ABHD12B TSPAN7 APCDD1L GIP B4GALNT2 PIANP MATN3 CCBE1 IGSF9B SLC24A5 OSBPL6 AQP4 WNT2 GFRA1 ADH1B TMEM139 LSAMP SCG5 SCN3B HGF ASXL3 PCDHA10 LRG1 RTBDN MEDAG KCNK3 PLP1 CASQ1 CACNA1D SORCS1 ZNF486 PPP1R14A SFN CLIP3 SYNE1 DPY19L2 ST18 SLC25A27 UNC80 F5 AQP1 PRSS1 LHFPL4 PKHD1L1 DEMA1 CFAP300 PI16 ZNF844 MN1 PYGM SERPINE2 SOBP PTH1R KIAA0408 TNNI3 FIGN LGI3 KCNQ4 CDC26 NTNG1 ARK2C PTGER3 PLCXD3 ADCYAP1 HP CNTN1 GRAPL CYP4B1 SOD3 KCNA1 KCNQ2 THBS4 UCHL1 FMN2 SIX2 GRPR SYP PAPLN MPP7 ZNF665 NR4A3 XKRX CDH26 PLAAT1 GPR88 ZNG1E SCT COL1A1 C5 SPOCK1 LGALS12 RASEF HOXA4 HS3ST2 CUX2 HAND2 PCDHGB1 PCSK1 GREM2 PIPOX IGSF1 ACTA2 NEXN ENTREP2 ALPK2 DOC2B OSR1 F2RL2 SACK1F DLG2 CLDN11 PNMA6A IQSEC3 ZNF880 HPCAL4 GHR TMEM132B GREM1 ZNF229 L3MBTL4 WNT16 OLFM1 PHYHD1 RBM24 PDZD4 AMH GNG4 FMO1 PPBP ADGRA1 PHKA1 PODN NEGR1 SOX11 PTPN20 GRM8 ROR2 MAPT CCN6 KHDRBS3 SAA4 KIRREL2 GABRP ERBB2 PACSIN1 TPSG1 SORCS2 ARHGDIG ENPP6 RGS11 NOXO1 SLPI NLGN4Y TPPP NEURL3 NBEA ACTA1 BHMT CCNO GPRC5A APCDD1 CTSG PTPRD BRINP3 PLPP4 KY RGS7BP PLA2G5 KCND2 SERTAD4 TNS1 PAX4 ABCA12 NAV3 DOCK3 PLA2G3 POLR2J2 H3C8 EPHB6 LRRC55 PRPH RGS7 CEP126 RYR1 COL9A2 PCDHGA5 TTC39A DYNC2H1 GLI3 NPTXR PTPN5 GABBR2 AK5 LPL KCNH2 CES1 B4GALNT1 ANKS1B PRG4 MAL TAGLN MYL9 TAFA4 PLA2R1 ZNF43 FAT3 EYA4 NKX3-1 PLEKHG4B SYT5 SYT17 SELENOP SLC60A1 HOPX CACNA2D2 NRG2 LRRTM1 IGSF21 RXRG RASGRF1 SH3GL2 FOXD3 RET CARNS1 ST6GAL2 SBSPON ZNF518B C14orf132 DIRAS1 CYP27C1 ARX DNAI7 CRTAC1 TRIM58 PRICKLE2 CNKSR2 TERT RBFOX3 ADAMTS8 WNT2B EPS8L1 FLRT2 ERICH3 ASTN1 THSD4 SULT4A1 MAGED4B CACNA1G COL4A6 NACAD CRYAB CCKAR DRD1 GRM4 SVEP1 DMGDH DIPK1C NUDT10 SLC1A7 PHYHIPL PRDM8 POSTN TRIB3 COL22A1 CDH19 CAND2 ANKRD65 TMEFF2 ATOH8 ABCG2 KCNK9 INMT FNDC1 WNT10B STYK1 MMP7 SYT14 PCDHGB2 BHMT2 SLC16A9 SSC5D IL1RN CACNA1A KCNMB4 PCDHA12 MIEN1 CRYBA2 DCX SHANK1 UTY FGF18 UNC13A CX3CR1 STX19 EDA2R TLL1 RELN CDKN1C C2CD4A DZIP1L SEMA6A GUCY1A1 CORO2B SRMS DPF1 NKX2-5 FAM43B ZNF577 MMP16 SLC1A2 SULT1C4 PTHLH GRIA2 KCNG1 ADRA1D COL6A6 TCEA3 COL14A1 LIN7A NIBAN1 THSD7A ADAMTS2 CRB2 RERG ZDHHC11 CELA3A DPT KREMEN2 SCRG1 IGFN1 SRPK3 DHRS2 ISM1 ABO ZIC5 ZNF606 SPARCL1 PPP1R3C BPIFA1 ST8SIA2 SHISA2 NRK DMRT3 PLPPR4 SNCG AKAP6 ITGB1BP2 LGI2 DISP3 RASSF9 VIP NELL1 MSX2 COLEC12 ACTC1 KIF5A CCL26 RERGL ADIPOQ CD36 DRD2 KANK4 STUM CYP21A2 ESM1 XKR4 ADAMTSL3 LAMA3 C1QL1 CLMB SLITRK4 MPP2 CHST9 KBTBD12 SLC4A8 PFN2 ADCY1 SCUBE2 ADGRG6 NPTX2 MT1M MROH7 NPIPA1 OBSCN GPM6A KLHL13 HMX2 SULF1 KCNT2 GALNT13 NPR3 PYGL FAM107A ANKRD29 ADIRF ARHGAP20 SLC22A17 ZFPM2 SLITRK5 IL1R2 MTNR1A PRND CPNE6 GCSAML WSCD1 GPRASP1 CTXN1 RAMP1 PLIN5 KL TAAR1 ARSI RASL11B KRT19 MSRB3 RAB9B HS6ST3 SYT4 TNFRSF6B SLC6A2 SOX2 CHI3L2 NDNF CTNNA3 CSDC2 CYP2C8 SDR42E1 CTHRC1 NXPH4 LDB3 C19orf33 DACT3 SLIT2 S100A1 SCG2 ADGRB2 ESYT3 AKR1C1 LRRC2 MUSK HHIP RYR3 LRRN2 SYPL2 NHSL2 CTRB1 SLC22A3 KCNF1 PDZRN4 EFNB3 PPAN-P2RY11 CORIN SLC16A2 FREM1 INSM1 MMRN1 SUGCT DDN PTGFR PCDH11X ZNF285 RNF43 FXYD3 CFAP47 OR7D2 DNAH7 EPHA7 SYN3 CACNA2D1 ZNF365 JHY RBBP8NL NSG2 KLHL4 SPOCK3 FGF14 NTS H1-4 LMX1B CCDC60 TPM2 EMX1 TPO ADAMTS17 HS3ST5 LRRIQ1 AQP7 DKK2 TAC3 SYNC NKAIN1 HTR3A SLFN13 CALB2 TNS4 ARHGEF25 LYVE1 SYNM VAT1L TMEM45B CD109 GSC PDE6B CYP1A1 HPD MTUS2 MYH11 SAA1 DGKG TBX1 RSPO1 ITGA11 CHRM1 CATSPERB CADM3 PLXNA4 TRPC4 MLC1 RIIAD1 ANGPTL4 DGKB SP6 JPH2 UCN3 PCDHGA10 STXBP5L MMP17 BTNL9 CAPN6 CCL20 SMPX F13A1 HTR2A ADAM33 CCL14 SYT3 SPAG16 ADRA2A TSPAN32 SNAP25 LMO3 FGFR2 NFASC PLA2G1B LRRC10B RBM20 ADGRF1 RAB3B SCN2B ZNF334 ZNF626 SETBP1 DLGAP1 NECAB1 SOX5 KIRREL3 MAPK10 PEDS1-UBE2V1 SUSD4 ATRNL1 BACH2 PLEKHH2 POMC NOVA1 CELA3B ITPKA PENK COL10A1 CHODL GLI1 HMGN5 ABCA6 ZNF704 PTGS2 ASCL1 HPSE2 TPSAB1 RRAD UNC45B TEX19 LANCL3 REEP1 SCUBE3 EVA1A GRB7 PDGFRL MACROH2A2 TFPI2 RIMKLA STK31 PLPPR3 ST6GALNAC2 RORB PKD1L2 SLC24A3 GASK1A FHL1 KNDC1 RASGEF1C RIMKLB ELFN2 MYOZ3 PYY DAB1 FABP7 NTRK2 SLC26A7 MDGA1 P2RX1 FRMPD1 TNC CHGA LRRC7 WT1 ZNF883 CKMT2 PCDHB11 GNA14 SVOP RIMS1 SEZ6 HRCT1 PDE2A DCLK1 ODAD2 KCNIP3 FAM184A VSTM2L WSCD2 HSD11B1 LCN10 UBE2QL1 MYRIP CDK5R2 CASQ2 GRIK5 ST8SIA3 ZNF595 PLN FGF5 OXGR1 ZNF418 MGST1 SMO LONRF2 ZBTB16 PAK5 CDH23 SOX8 LBP PCDHGA12 CPA1 SFRP5 B3GNT4 TMPRSS4 MFAP4 SCN2A TPD52L1 FAM153A GPC3 PTPRT SOX10 NGFR PPM1E FXYD6 SCARA5 DCHS2 CCDC136 CHST6 DPYSL4 SLCO4C1 FABP3 CILP NOS1 MAP2 PTPRN RNF150 ZNF835 ABCB5 CMKLR2 PRRX2 BMP3 HPDL MYOCD CNGA3 CH25H PHYHIP AIF1L PAIP2B TMTC1 USP2 CRACR2A APLN CAMK2A ZCCHC12 POU5F1 KDM5D DNAH6 PIWIL1 COL19A1 SLC4A3 SCN4B CXXC4 DPP10 ADGRG2 PCDHA6 GALNTL6 CNTN3 PCDH19 CCNE1 RPRM PAGE1 ABCA3 EPHA6 PACRG SLC4A11 SHOX2 ASGR2 POPDC1 RASSF8 HECW1 PTN HEPACAM EFNA3 SOX6 GPIHBP1 ANO1 CDH22 ADARB2 COL24A1 SLC7A11 RASGEF1A PITPNM3 NUDT11 CNGB1 GRIK3 RIMS2 MYEF2 LRRC4C SLITRK2 DMD PCDHGB5 IL20RA CCDC80 TNFSF9 IGF1 CMYA5 CHAD FAIM2 STON1-GTF2A1L PTCHD1 NRN1 PKDCC SMN1 CATSPER1 RUNX1T1 CPNE4 SYT8 SLC27A6 SAA2 NCAM1 FOXC2 TPH1 ASPHD1 PCSK9 HOXA7 MUSTN1 RIMBP2 ADRB1 STK33 CRABP1 PANX2 ITIH3 SLC5A7 SALL2 LEP GXYLT2 ADSS1 TMEM59L BMPER PIRT C1QTNF7 DLK1 CHST8 UST PDE8B PRSS21 ERP27 RAB3C SLC35F3 PDK4 KCND3 ITIH4 TBX15 PCDHA8 LRGUK ISLR EMX2 NTF3 GPER1 TENT5B MYO16 CCDC181 EPCIP TMEM35A TMEM132E HPGDS GABRE FREM2 CTF1 GLYATL2 USP9Y PCDHA13 MTCL3 FHOD3 PLIN1 DLX4 CPVL RYR2 GALNT5 FEV PCDHA3 DPYSL5 FRZB MATN2 COL8A1 GLP1R FRMD5 EGF ABCA9 ANGPTL1 FOXA1 BEND6 SPEG GPLD1 ITGA7 IGSF10 CLIC5 EPHA4 MAOB TNXB HYDIN CHRDL1 SHC4 CBFA2T3 ELOVL4 KCNMB1 SLCO4A1 PCDHGB4 NTN1 IGF2 ZNF667 ZNF625 COXFA4L3 LCN2 NALF1 ZNF662 SLC7A2 NECTIN4 TACR1 WNT9A DDO MPDZ DNER SNURF RDM1 SCN8A ANO5 SYT9 LARGE2 SPTLC3 RND2 APOD NCS1 CIMAP3 TLCD4 ARC BEX3 CAPS BHLHE41 RPS6KA6 EFNA5 DNALI1 RTL3 FGF9 FBLN1 ACADL GDF1 KRT1 CGA SV2B AGT ERC2 HDAC9 CCL23 TMEM130 GLRB KLHL32 NPY4R BEST2 PCDHAC2 CYBRD1 UGT8 GRIA4 SELP DRC11 EVC2 MAPK8IP1 OBSL1 CDO1 MAP6 ZMAT1 NRXN3 SCUBE1 NLGN4X ABCB4 AOX1 DLX5 LMOD3 GNAO1 ZNF256 ALDH1L1 UNC5D ERBB4 SNAP91 NRXN2 PCDHGA3 ADCY5 LRMDA SMIM10L2A SMYD1 DOK5 FGF13 FLNA IL17A ZNF578 PLCB4 GTF2A1L MFAP3L TRIM36 EPDR1 PRSS22 CCDC9B CNTNAP3 TFR2 CACNA1B HOXA2 PPP1R1A GALNT15 OOEP CACNB2 ANK2 C7 UBXN10 WASF3 BEX1 IL31RA PEG10 LY6H PCDHA2 KCNQ5 CXCL2 CLMP SLC6A3 ARHGAP28 HAPLN1 ACP3 FOSB CPB1 C8A NKX2-2 CDH2 FBXO17 TMEM8B TENM2 CNTF BICC1 KCTD14 SGCA ASAH2B AGTR1 BARX1 ADAM23 GPR27 FBLL1 INSYN1 BMPR1B SEMA6D CDHR1 SELE CES3 SHISA3 TMEM63C CABP1 DNAJC12 NPY NRSN1 H2BC9 TTLL7 ARHGEF4 PCDH8 EGFL6 IL17C NEUROD1 DSCAML1 CHL1 QPCT CCDC144A PGR IGSF9 ASB2 FN1 RHBDL3 NTRK3 GFRA2 DIO3 ADAMTSL1 NTSR1 ZNF300 STXBP6 NAP1L3 ZFHX4 APOBEC2 ZNF354C ZNF541 GABRB2 FAM149A CYP2E1 CRABP2 MORN5 RGMA SLC6A14 IRAG1 ZNHIT2 MMP23B SLITRK6 FZD10 IL22RA1 VIPR2 CACNG4 MAPK8IP2 HOXC5 PLAAT5 PCBP3 ACOX2 CPZ LRFN5 DUSP26 PCDHB5 AK8 ZNF423 PRSS3 TFAP2A KLF15 HTR2B GRIN1 ASPA KIT RAB26 SCGN KIAA1549L ATCAY TDRD9 VGLL3 PRELP PRKAR2B CPA3 LRRC17 KCNJ12 DTNA PCYT1B EFHC2 CECR2 FUZ ECRG4 PLAC9 ZNF853 LEFTY2 SHC3 TMEM132C SYCE1L NSUN7 PCDHB8 ANGPTL7 GSTT2 SEMA3E BEND5 GRIK2 SYNGR4 PTPRN2 COMP ZNF347 CADM1 CPE PTK6 CAMK2B CBX2 TAFA5 C1GALT1C1L PRKG2 PRUNE2 MAB21L2 SLC25A21 PLA1A NOG SRPX HS6ST2 RGS6 KLF17 NEURL1 PDE1A GALNT14 SDK2 ZNF536 EMILIN3 FCER1A AMPH MS4A2 SLAIN1 NYAP1 ZNF681 CTSV LAIR2 SLC35F1 MLF1 BSN CHD5 TACR2 PDE10A TPSD1 RHEX ACOT1 WIPF3 INSL4 CHRNA3 DIRAS2 TOX GAD1 RAI2 FRRS1L PCDHA5 ST6GALNAC5 AKAP12 MED12L STMN2 ANKRD35 TENM1 PCP4 LARP6 CAP2 AFF2 CACNA1H MGAT5B HSPB8 FAM13C PDE1C HMCN1 JAKMIP2 SYT1 KCNH6 NEXMIF CHRM3 EFR3B MEGF11 MEGF10 AS3MT ZNF385D EDA DDX43 EYA1 ZFR2 LRRC15 CPXM2 SHISAL1 ADCY2 RBPMS2 ARL9 HLF AREG KCNA5 RADIL FILIP1 NTM KHDC1 CERS1 CLSTN2 NMNAT2 CELF4 EPN3 SORBS2 KIF6 MAB21L1 CYP19A1 EEF1A2 NODAL SLC17A7 DDR2 RGS4 PCSK2 SDK1 THRB GLP2R AVPR1A SERPINB7 RP1 BAALC SLC7A14 TMEM200A SYNPR TRPM6 EBF3 ECEL1 DMBX1 CKB IBSP SRSF12 NOL4 KCNQ1 TAGLN3 SNCA PKNOX2 PDE3A SERP2 CHIC1 OMD AJAP1 GAP43 CADM2 ENTREP1 CFAP91 IL17RD MXRA8 GABRA5 TDRD1 TIPE3 MASP1 TMEM61 CXCL12 NEUROD2 FGF12 BCHE NEFM MT1E ADAMTS15 HDC BMX SOX15 EPHX4 TXLNB ADRA1B BEX5 SLN CYS1 ACTN2 CTNNA2 GNAZ GDF10 INHBA SYNDIG1 MACROD2 LRAT KLHL14 MAPK4 AMER3 LAMC2 H1-5 PPP2R2B PCDHGB6 MFAP2 PGM5 STMN3 GRID1 KERA SERPINE1 MGP CACNA1I S100A14 CFHR1 SLC16A7 RIC3 CYP11A1 CAVIN2 CBLN1 CCDC141 GNG7 DAZL PWWP3B AMY2B SERPINA3 NPAS3 SLC10A4 PPFIA2 ENTPD3 INA FXYD2 CTTNBP2 HCN4 MAGEE1 SCN7A PRSS35 TREML2 P2RX2 CLPS PAK3 COL21A1 NAP1L2 HSPA1A PCP4L1 C1QTNF4 MYOT CPNE7 TSPAN10 NKX2-3 PCDH20 TRIM15 PCDHB16 FLG NKX3-2 ABCA8 ABCC8 EN1 FNDC5 MMP28 WFDC1 SPON1 PCDHB2 ODAM PRDM6 FKBP10 PCOLCE2 CYP39A1 CCN5 KCNA6 PRKAA2 SORBS1 KCNB1 KCNH3 LIMS2 HACD1 AKR1E2 ACSS3 COL11A1 PTPN13 SRRM3 OGN RNF212 CXCL5 GSTM2 SLC2A4 GABRG2 RPS28 HUNK PREX2 PSD ZDHHC15 CSPG5 APOBEC3B UNC5C PRKD1 SLC14A1 PDE7B AADAT PTGER1 PID1 RGN TUBB4A ATP1A3 CHRM2 KIF1A PHKG1 ADAMTS16 ADRA2C SPATC1L CPEB1 CILP2 CLEC2L PCDH7 NEFH ADAMTS18 CPXM1 SYN2 DAAM2 DNAJB5 FXYD1 SMAD9 SPTBN4 CLIC6 CDON DES RTN4RL1 NRG3 IRS2 POPDC2 DHDH CGNL1 JPH3 BEGAIN ARHGEF26 GSTM3 PDZRN3 DPYSL3 MYEOV VLDLR LVRN NR2F1 CFD CASTOR2 PKIA PCDH10 CACNA1E TMEM255A CFAP221 LYNX1 ADHFE1 LRFN2 ZNF471 CTNND2 MAMDC2 LINGO3 THNSL2 LRRN4CL TBX18 MLNR MYO3B FAXC COL4A3 ZSCAN18 NKAIN3 TSPAN2 DNAH9 MFAP5 CCDC8 ZIC2 SIGLEC6 COLEC11 C4BPA PRIMA1 APLP1 SGCD OVOL1 FGF2 RBP1 GABRB3 CST2 SEMA3A RASL11A ABI3BP NPY1R MB ACKR1 GALNT16 ZPLD1 GCG ALPK3 MEOX2 GPBAR1 DTX1 ZNF208 HIF3A C4A ABCC9 RARRES1 CHRNA4 GALNT17 FAXDC2 ASB5 PTGIS INHBB RGS9 ENOX1 ENAM CHRNB2 ADGRB1 SGSM1 PCDHA11 RFX6 MTMR8 TRIM72 CATSPERZ CNTN2 ATP2B2 GRIA1 GPR17 PTPRZ1 ZNF813 BRSK2 ISLR2 CST1 PCDHA1 ABCB1 ADD2 MYLK SLC18A1 THSD7B TRIM9 BNC2 VANGL2 NDP SPESP1 ETNK2 TG STEAP4 DNAH5 RSPO2 UNC5A JAKMIP3 SLIT3 ASPN IRX3 IP6K3 PDE4C GARIN5B PCDHGA2 TNN AK4 LYPD1 PRICKLE1 CCDC169 ZNF385B GAL FGF10 PDLIM3 SCARA3 JAM2 TMSB4Y EPYC CFB PTCH2 STOX2 ITIH5 GPAT2 ADGRB3 SERPINA5 PDE9A P3H2 POTEM PI15 KCNIP1 SMOC2 GNAL SCN4A GRIN2A CRLF1 LMO1 CLDN10 ACTL8 ANOS1 ECHDC3 MYB PPP1R12B KCNK2 SST PCDHA4 MLN PPP1R9A CHGB MELTF ATP1B2 BOC TSPOAP1 TUBB2B UNC13C PLEKHN1 CHRD OLFM2 SYNPO2 BCL11A ARHGAP6 HEPACAM2 IL33 MPV17L CACNA2D3 DMRTA1 SCTR ELAVL3 FBLN2 IFIT1 MT1G WDR17 PTPRS PCDHAC1 SESN3 VXN RASL10B CCDC190 ANKRD45 TMOD1 AOC3 DNAAF3 PLIN4 PTGER2 ENPP3 RIMS4 TENM3 SFRP1 MRGPRF GFRA3 ELN NRTN TSPYL5 ZNF695 ZSCAN23 C3 ADRB2 RSPO3 ESPNL SUSD5 SYT13 SLC18A2 NACA2 TMEM52 PTGES XG MARK1 MAP9 DPEP3 SLC38A11 DKK1 MT1F TUB CDKL2 TIMP4 LUZP2 RADX NCAM2 ISL1 F12 LMOD1 CBLN4 BHLHE22 GSTM5 HES5 TNNT1 KCNJ5 GLIS3 PMP2 PPARGC1A ELAPOR2 KCNQ3 DDIT4L CNTFR SLC18A3 BEAN1 STRA6 POU2F3 GAMT PAPPA2 TRPM8 GRIP2 CFAP90 SLC6A17 COLGALT2 SLC16A11 SEMA3D ITGA8 PAQR5 TYRP1 WNT5B CALY GREB1 FAM135B CASP5 SHISA6 TCEAL2 FAM131B CTRB2 TNFSF11 CP STON1 TP73 CNTN4 AP3B2 CPT1C LAMA2 SLCO1B3 TRARG1 ADAM12 PALM
